Source: Rummagene, which extracts columns of genes from supplementary tables. Genes are given as human symbols even where the study used another organism, and not in the table's order.

Genes (16): CDK5RAP2, ERBB4, LTBP1, BZW2, TBXT, AGRN, SRFBP1, ROBO2, GPC2, EFR3A, CDH6, MACROD2, CNTNAP5, RBPJ, SRBD1, NUDCD1
Column: v1.xml-Table_4-ALT

Genes (128): KCNB2, POLRMT, CDH13, BZW2, TRPC6, SNTG2, LPP, FGF13, LTBP1, PDE5A, SRBD1, ANOS1, MACROD2, ATP2B2, EPAS1, GUCY2D, GGACT, OSBPL3, ROBO1, BOC, DUSP12, HS6ST1, RPL17, GRID1, TBC1D5, EPHA6, TMEM132D, ROBO2, SPECC1L, SUGCT, SLC4A10, KLKB1, PCLO, MAP3K12, SORCS2, LRMDA, NDUFAF2, ERBB4, ERC1, KALRN, CABLES1, ELMO1, RALYL, TRANK1, AQP5, CACNG5, RBPJ, PDGFC, VPS41, GPC2, LAMA3, WNT11, LIMS1, LAMA2, PRKN, PCDH11X, DLGAP2, TSPAN4, NSD1, CPQ, BMAL1, IQCK, SGO1, TMC3, VIPR1, PROX1, KIRREL3, HDAC9, RTF1, SRFBP1, TAB1, HNRNPR, MAP2, INPP5D, BEND5, LGI2, ADCY6, ARMC1, DENND2D, ZNF236, EXOC4, ENTREP2, PTH2R, GATA3, DRC1, SLC27A4, CRHR2, TMPRSS15, CACNA2D1, TAF2, MOCOS, FTO, NKAIN2, CXCL12, CDK5RAP2, DYM, CDH6, CLCN4, CNTNAP2, MUC13, RAD51B, ARL13B, AGO2, PCDH15, MYO16, DCLK1, ANKH, FSTL5, AGRN, RPTOR, GPC6, CNTNAP5, RPGR, BUB1B, EFR3A, RASGEF1B, ATP8A1, ERC2, CDH11, MAGI2, HTR1E, NPSR1, RFTN1, MYBPHL, FAT3, PCCA, NUDCD1, TENM1
Column: mmc4.xlsx-Table_S1-Unnamed_7

Genes (23): HS6ST1, CXCL12, PDE5A, LTBP1, MOCOS, PRKN, RPL17, BOC, NSD1, SLC27A4, TAB1, PCCA, CNTNAP2, SGO1, RPTOR, WNT11, BUB1B, ERBB4, PDGFC, TAF2, RAD51B, INPP5D, RBPJ
Column: mmc7.xlsx-Table_S4-Unnamed_6

Paper: PMC13631890
